Gene lists read by software from the paper's tables and supplementary files (Rummagene). Names were converted to human gene symbols, whatever the organism studied; row order is not kept.

Genes (29): ARHGDIB CBX1 CIMAP2 CPO CRIPT DHRS2 ERBB3 FOXP3 FRMD3 GADL1 GRTP1 HYI IL2RA LAMA4 LRRC17 MEGF10 NEFL OR8K1 PDC PKD1 PLEKHH1 PTN RHOJ SLC7A5 TGFB1 TRIM40 TSSK4 WFDC6 ZBTB2
Column: children-12-00996.nxml-Table_2-Gene

Paper: PMC12385036
